Source: Rummagene, which extracts columns of genes from supplementary tables. Genes are given as human symbols even where the study used another organism, and not in the table's order.

Genes (8): AWAT2, OSTC, RGN, FANCC, DGAT2L6, PPRC1, DCX, INSR
Column: 12913_2025_Article_13480.nxml-Table_9-Primary_latent_variables

Paper: PMC12482637
